Source: Rummagene, which extracts columns of genes from supplementary tables. Genes are given as human symbols even where the study used another organism, and not in the table's order.

Genes (7): PAX3, PAX7, TNNT2, LIN28A, MSGN1, SOX2, MYH3
Column: 12276_2026_1854_MOESM1_ESM.pdf-0-Unnamed_0

Paper: PMC13737199
